Paper: PMC5626591
Source: Rummagene, which extracts columns of genes from supplementary tables. Genes are given as human symbols even where the study used another organism, and not in the table's order.

Column: NIHMS883213-supplement-3.xlsx-Sheet1-Unnamed_5
Genes (30): AR, JAK1, EP300, STAG2, PRKN, EIF4E, TSC2, MDC1, ATM, ARID5B, TP53, POLE, FOXA1, DNMT1, NOTCH4, STAT5B, ARID1B, TERT, KMT2D, FH, PRKAR1A, KMT2A, BRAF, PIK3R2, KDM6A, CIC, RBM10, TNFAIP3, MET, MED12
